Paper: PMC12131395
Source: Rummagene, which extracts columns of genes from supplementary tables. Genes are given as human symbols even where the study used another organism, and not in the table's order.

Column: 12935_2025_3824_MOESM2_ESM.xlsx-Sheet1-Apoptosis; 12935_2025_3824_MOESM2_ESM.xlsx-Sheet2-Apoptosis
Genes (532): EYA1, ACKR3, TAF9, PCGF2, SP100, ERN2, FZD9, TNFRSF12A, YBX3, PRKDC, CASP10, CTSC, RHOT2, PPP3CC, DDIT4, QARS1, TNFRSF25, BMF, HIF1A, PIAS4, MSH2, PPP1R13B, GSK3A, MAPK7, CHAC1, RAF1, TRIM32, HTRA2, BDKRB2, IFI16, UBE2K, MAP3K5, HINT1, GSDME, STK24, DAP, BCAP31, SNW1, SST, CD3E, TNFAIP3, PDPK1, RNF183, JAK2, MSH6, SERINC3, OPA1, PLAGL2, IGF1, TGFB1, PTH, FBH1, BCL2L14, HYOU1, TRIM39, FASTK, TMEM161A, FGFR1, LGALS12, URI1, CD27, BCL2L10, UACA, RELA, GDNF, BAG5, CSF2, TLR3, TP73, HIP1R, S100A8, SOD2, PPP1R15A, HERPUD1, BNIP3L, PTGIS, NOX1, BLOC1S2, UBB, PPIF, BCL2L12, MSX1, ZC3HC1, TRAF7, ATF4, HDAC1, UBE4B, PF4, NKX3-1, ITGA6, PPP1CA, ATM, SNAI2, SNAI1, HIPK1, MAGEA3, IKBKE, BOK, HMGB2, PARK7, MIF, SENP1, AATF, PRKN, MAPK8IP2, BCL2L11, JMY, WNT4, PRELID1, E2F1, RIPK1, TMEM14A, RB1CC1, CUL5, CASP1, IFI27L2, USP28, MYBBP1A, TPT1, RNF41, TMEM117, HSPB1, COL2A1, SERPINE1, PMAIP1, BCL2A1, SSTR3, ITPRIP, IL4, SLC25A5, CASP3, BECN1, GNAI3, PINK1, RET, PTEN, RTL10, HRAS, FADD, TRIB3, IL33, PTPRC, FXN, ERBB3, TRIAP1, NANOS3, CD44, PARP2, SCRT2, TXNDC12, DDIT3, NUPR1, PDCD6, NLE1, ATP2A3, CASP5, POU4F1, PAWR, SLC35F6, NMT1, DCC, FAS, BAG3, HIP1, TYROBP, FGG, EP300, IL6R, KRT18, RPS27L, ICAM1, EIF2AK3, MAPK8, SHISA5, ITM2C, EPO, RFFL, STK4, UBQLN1, PDCD5, PHLDA3, WWOX, P4HB, CD24, CD14, FHIT, YWHAQ, CRADD, GPX1, CHEK2, STX4, TICAM2, NONO, DAPK2, CCAR2, GRINA, JUN, LY96, TRAF2, BCL10, PDX1, TLR4, FYN, TRAP1, IL1B, NDUFA13, SHH, CLU, RPL26, TNFRSF1A, SCG2, CCK, ERCC6, IFNB1, AVP, DNAJA1, PIH1D1, LTBR, TAF9B, PSME3, DYRK2, CD74, TMBIM6, GSTP1, YWHAB, INCA1, EYA3, MAPK9, SEPTIN4, INHBB, PRDX2, AGTR2, GGCT, ZNF385A, RTKN2, BMP5, TMEM109, TNFRSF10B, CX3CL1, MOAP1, DAPK1, MAEL, PDIA3, GATA4, TP53BP2, TNFRSF10C, G0S2, SGPP1, BRSK2, RPS3, MLH1, BDNF, CHCHD10, DAPL1, RPS6KB1, PELI3, GCLM, DEDD, CIDEB, SRC, ERP29, IFNG, TOPORS, HRK, DIDO1, TMBIM1, YWHAH, CRIP1, PML, SGMS1, P2RX4, PRKCD, BCL2L1, STYXL1, FASLG, ASAH2, NR4A2, TICAM1, BBC3, STRADB, PPM1F, NCK2, HIPK2, FIS1, MKNK2, CFLAR, CRH, XBP1, MAPK8IP1, MAP2K5, IL20RA, SFRP2, CDKN2D, TM2D1, CX3CR1, ERO1A, RACK1, PARP1, NCK1, TNFRSF10A, ZNF205, BCL3, SGPL1, BIK, PRKCA, ING5, NME5, PAK5, SFPQ, NGF, TNFSF10, FAIM, ING2, FGB, GZMB, SOD1, PPP3R1, NGFR, BCLAF1, VNN1, MARCHF7, CD28, CSNK2A2, ZDHHC3, FGF10, RPL11, RHOT1, NOS3, TIMM50, NFE2L2, TNF, EPHA2, SIAH2, ARHGEF2, BAD, CDIP1, DAP3, FBXW7, NFATC4, CEBPB, GATA1, PLEKHF1, TRAF1, RIPK3, DELE1, BAG6, INS, MUL1, IFI27, RRP8, CD5, DIABLO, SH3RF1, ITPR1, P2RX7, HMOX1, CD38, SORT1, HTT, MMP9, PEA15, NDUFS3, PYCARD, IL1A, CASP12, ITGAV, IL2, PTPN1, CUL2, MUC1, LGALS3, GSK3B, DNM1L, CASP8, PPARD, LCK, PDK1, COA8, RNF186, PLAUR, GNAI2, DBH, PSMD10, PRKRA, TFDP2, RPS7, THBS1, CREB3, KITLG, EYA2, EYA4, FAIM2, ERN1, FEM1B, TFDP1, CASP4, CAV1, ELL3, MFF, PPP2R1B, GFRAL, DDIAS, BID, TGFBR1, CTTN, GABARAP, WDR35, POU4F2, CASP2, TNFRSF1B, RBCK1, VDAC2, NOC2L, GHITM, IL19, CIB1, NHERF1, STK11, NACC2, GSKIP, MDM2, DAXX, TRIM69, FGFR3, TERT, FNIP2, KDM1A, FAM162A, RB1, POLB, NBN, MNT, DDX47, SCN2A, HSPA1A, USP47, HGF, TP53, DDX5, STK25, HSPA1B, CUL3, PIDD1, DEDD2, NOG, HNRNPK, FIGNL1, CASP8AP2, IL7, AKT1, PDK2, BIRC6, PPIA, PSEN1, IFI27L1, KRT8, TNFSF12, FAF1, SKIL, CD70, MPV17L, ATP2A1, YAP1, ZNF622, MAZ, CAAP1, SELENOK, S100A9, FGA, TMC8, UNC5B, SFN, LRRK2, DEPTOR, ITGAM, CASP9, IL12A, ZNF385B, YWHAG, STK3, ARRB2, PHIP, PERP, SFRP1, CYP1B1, ZSWIM2, MLLT11, FSTL1, DAB2IP, SRPX, GPER1, ATF3, MADD, TIMP3, DDX3X, TGFB2, MELK, IVNS1ABP, BMP4, CSNK2A1, SELENOS, ZMYND11, ENO1, DPF2, TMEM102, INHBA, E2F2, TPD52L1, PIK3R1, CTNNA1, ACAA2, UMOD, TCF7L2, CYLD, SIVA1, DAPK3, PTPMT1, PDCD10, HYAL2, PRODH, PAK2, CTH, PTPN2, TP63, CUL4A, YWHAZ, YWHAE, EDA2R, SIAH1, MCL1, BCL2L2, AR

Column: 12935_2025_3824_MOESM2_ESM.xlsx-Sheet1-Pyroptosis; 12935_2025_3824_MOESM2_ESM.xlsx-Sheet2-Pyroptosis
Genes (50): GSDMB, BAX, AIM2, TNF, NOD1, GSDME, IL18, CASP6, IL1B, PJVK, GZMB, GSDMD, HMGB1, CASP3, GPX4, PYCARD, NOD2, IL6, ELANE, CHMP4C, CYCS, NLRC4, CHMP2B, IRF2, CASP9, TP53, CHMP7, NLRP2, NLRP3, CASP4, IRF1, TIRAP, TP63, CHMP3, CHMP2A, GSDMA, NLRP1, PRKACA, PLCG1, CASP5, CASP1, CHMP6, IL1A, CHMP4A, SCAF11, GSDMC, CASP8, NLRP7, CHMP4B, NLRP6

Column: 12935_2025_3824_MOESM2_ESM.xlsx-Sheet1-Ferroptosis; 12935_2025_3824_MOESM2_ESM.xlsx-Sheet2-Ferroptosis
Genes (76): AKR1C2, SLC11A2, ALOX15, HMGCR, SLC39A14, GPX4, ALOX12, HSBP1, ACSL4, OTUB1, SAT2, GSS, VDAC2, ACSF2, G6PD, PGD, PEBP1, DPP4, NFS1, GOT1, NCOA4, TF, PCBP2, ACSL3, HSPB1, CISD1, PHKG2, CD44, EMC2, ACSL6, ACACA, ATG7, ZEB1, SLC1A5, GLS2, NFE2L2, SLC39A8, RPL8, FANCD2, ALOX5, PRNP, TFRC, ATG5, VDAC3, ACO1, CARS1, GCLC, IREB2, NQO1, PCBP1, CP, STEAP3, TP53, FADS2, CRYAB, SLC3A2, CS, LPCAT3, PTGS2, GCLM, PROM2, CYBB, ACSL5, FTMT, NOX1, AKR1C1, ACSL1, SLC40A1, CBS, AIFM2, SQLE, FTH1, KEAP1, SLC7A11, HMOX1, ATP5MC3

Column: 12935_2025_3824_MOESM2_ESM.xlsx-Sheet1-Autophagy; 12935_2025_3824_MOESM2_ESM.xlsx-Sheet2-Autophagy
Genes (350): ERN1, STUB1, AMBRA1, TBK1, MAPK15, ATP6V1B1, EXOC1, TRIM5, TMEM39B, HTT, CLN3, MFN2, MT3, FLCN, STING1, MID2, CSNK2A2, ATG5, RUBCN, ROCK1, SNX5, MTMR8, TRIML2, TICAM1, HUWE1, ORMDL3, TFEB, EP300, PRKAB2, WDR81, DCN, ATG101, ATG7, TIGAR, CISD2, C9orf72, SMCR8, LAMTOR3, FYCO1, UVRAG, ATP6V0E2, ATF6, TEX264, LAMTOR2, UFM1, FBXL2, ITPR1, POLDIP2, MET, TOMM7, PIP4K2A, FTH1, CAPNS1, ATP6V0A1, SPTLC1, PHB2, TAB3, PIK3R2, TAB2, CTTN, RRAGB, PRKAG2, HSPB1, SIRT2, RRAGD, LGALS8, HSPA8, ACER2, MTMR4, LZTS1, DRAM2, RETREG3, SCFD1, TMEM150A, SVIP, PRKD1, TRIM21, PRKAB1, CTSA, STK11, IRGM, CHMP4B, WDFY3, WDR24, ATP6V0C, RPTOR, RRAGC, RMC1, TRIM34, MTM1, TRIM8, EIF4G2, SNX6, ATP6V1H, UFL1, USP36, HMOX1, CDK5, WAC, ELAPOR1, ZC3H12A, MTOR, HMGB1, HAX1, BCL2L11, ATG2B, GPSM1, ATP6V1C2, DAPK1, ATG13, PIK3C3, WIPI2, IL10RA, TRIM14, LAMP1, ERCC4, KAT5, KAT8, GAPDH, PAFAH1B2, VPS26A, TPCN1, TPCN2, RAB3GAP2, LARP1, ZKSCAN3, OPTN, NOD2, TMEM150C, KLHL22, FTL, KEAP1, TBC1D25, USP33, CDK5R1, TMEM59, RNF41, MAPT, MTDH, PARK7, TSC2, PRKAA2, SUPT5H, FBXO7, RNF152, MEFV, EXOC4, GBA1, AUP1, TMEM150B, USP30, FOXK1, ULK1, RUFY4, NRBP2, MLST8, PLK3, SEC22B, AKT1, HSP90AA1, UCHL1, ATP6V0D2, FOXK2, PIK3C2A, ATP6V1G2, LEP, QSOX1, EPM2A, ATP6V1B2, LACRT, LAMP3, BAG3, TMEM39A, CASP1, RAB3GAP1, SNRNP70, SNX32, BNIP3, GNAI3, FBXW7, RRAGA, ATP6V1E2, BNIP3L, NLRP6, HSPB8, PRKACA, IL4, MTMR9, WDR41, ATP6V1E1, ATP6V1C1, FOXO1, EXOC8, HTR2B, MAP1LC3C, ATP13A2, CLU, PTPN22, EIF4G1, PHF23, IKBKG, HGF, GSK3A, ABL2, TRIM6, LRSAM1, LAMP2, PRKAA1, EIF2AK4, HDAC6, ATP6V0A2, TRIM22, IL10, DRAM1, MAP1LC3A, KLHL3, KIF25, ATP6V0D1, ATG14, FEZ2, NUPR1, PLEKHF1, GPR137, ZMPSTE24, PIP4K2B, VPS26B, ATM, LAMTOR4, SREBF1, TP53INP2, CHMP4A, PJVK, BMF, HTRA2, DAPK2, SH3BP4, SESN1, LAMTOR5, NEDD4, TRIM65, SPTLC2, ATG2A, CALCOCO2, PRKAG1, MAPK8, OSBPL7, TRIM13, UFC1, SH3GLB1, TRIB3, ADRB2, MTCL2, RASIP1, IFI16, SESN3, TLK2, ADRA1A, IFNG, USP13, WASHC1, DAP, PSAP, PIK3CB, NOD1, HERC1, FEZ1, LAMTOR1, MAP3K7, GOLGA2, PRKN, WDR6, SLC38A9, MAP1LC3B, RNF5, RAB8A, TRIML1, GATA4, UBA5, BOK, STBD1, CAPN1, GPR137B, ATP6V1G1, BAD, RALB, CASP3, RIPK2, ABL1, DDIT3, MAPK3, NPRL2, DAPL1, USP10, PIM2, PYCARD, PINK1, MTMR3, SCOC, ATP6V1A, TP53, DEPP1, RAB39B, CDC37, PLK2, SNCA, GFAP, BCL2, SESN2, TREM2, MFSD8, LRRK2, TRIM68, FZD5, HIF1A, DAPK3, ATP6V0E1, SREBF2, RHEB, VPS35, TRIM27, MTCL3, SIRT1, UBQLN4, RAB7A, NPC1, WRAP73, PRKAG3, RETREG1, RB1CC1, CAMKK2, NCOA4, ATP6V0B, DEPDC5, DHRSX, PIP4K2C, SYNPO2, KDM4A, STAT3, TBC1D14, TSPO, TP53INP1, KDR, LEPR, PIK3CA, SQSTM1, ATP6V1D, BECN1, DDRGK1, CLEC16A, CPTP

Column: 12935_2025_3824_MOESM2_ESM.xlsx-Sheet1-Necroptosis; 12935_2025_3824_MOESM2_ESM.xlsx-Sheet2-Necroptosis
Genes (92): TNFRSF10A, RBCK1, JAK3, VDAC2, CHMP4A, CYBB, TNFRSF10B, SHARPIN, PGAM5, STAT3, USP21, CHMP6, XIAP, ZBP1, CASP8, TNFAIP3, TRAF2, VDAC3, FTL, GLUD1, CHMP1A, PPIA, TLR4, IFNGR2, PYCARD, CAPN1, TRADD, FTH1, CHMP7, RIPK3, EIF2AK2, TYK2, STAT6, TNFRSF1A, IFNAR2, IFNAR1, CHMP4B, CHMP4C, JAK2, CHMP2A, CAMK2B, TRAF5, TRPM7, IL1B, SMPD1, TNF, BIRC2, AIFM1, CASP1, SPATA2, PPID, PLA2G4A, HSP90AA1, VDAC1, GLUD2, TLR3, BIRC3, IFNGR1, IL1A, STAT4, TNFSF10, IL33, BCL2, STAT5B, VPS4A, STAT2, BAX, IFNG, FADD, RIPK1, BID, ALOX15, CFLAR, SQSTM1, STAT5A, STAT1, FAF1, CHMP5, CHMP2B, CAPN2, RNF31, DNM1L, IRF9, PARP1, MLKL, CYLD, HMGB1, JAK1, FAS, IFNB1, NLRP3, FASLG

Column: 12935_2025_3824_MOESM2_ESM.xlsx-Sheet1-Cuproptosis; 12935_2025_3824_MOESM2_ESM.xlsx-Sheet2-Cuproptosis
Genes (12): FDX1, ATP7B, DLAT, CDKN2A, GLS, MTF1, ATP7A, GCSH, LIAS, DLD, LIPT1, PDHB

Column: 12935_2025_3824_MOESM2_ESM.xlsx-Sheet1-Disufidptosis
Genes (24): MYH9, NCKAP1, NDUFS1, NDUFA11, INF2, SLC3A2, DSTN, OXSM, NUBPL, MYL6, MYH10, PDLIM1, LRPPRC, TLN1, RPN1, IQGAP1, FLNB, GYS1, FLNA, SLC7A11, CAPZB, ACTN4, CD2AP, ACTB

Column: 12935_2025_3824_MOESM2_ESM.xlsx-Sheet1-Parthanatos; 12935_2025_3824_MOESM2_ESM.xlsx-Sheet2-Parthanatos
Genes (6): ADPRS, OGG1, AIFM1, RNF146, HSPA1A, MIF

Column: 12935_2025_3824_MOESM2_ESM.xlsx-Sheet1-Entotic_cell_death; 12935_2025_3824_MOESM2_ESM.xlsx-Sheet2-Entotic_cell_death
Genes (12): RUBCN, CTNNA1, BECN1, MYH14, RHOA, CDH1, UVRAG, ATG5, CYBB, CDC42, RNF146, ATG7

Column: 12935_2025_3824_MOESM2_ESM.xlsx-Sheet1-Netotic_cell_death; 12935_2025_3824_MOESM2_ESM.xlsx-Sheet2-Netotic_cell_death
Genes (7): CAMP, ELANE, MMP1, MIA, SLC8A1, MPO, PADI4

Column: 12935_2025_3824_MOESM2_ESM.xlsx-Sheet1-Lysosome-dependent_cell_death; 12935_2025_3824_MOESM2_ESM.xlsx-Sheet2-Lysosome-dependent_cell_death
Genes (208): NAGA, CLN5, GALC, ATP13A2, AP3B1, AP1M2, SYTL4, PSAP, NPC2, NCOA4, PTGDR, LAT, FGR, CTSO, SORL1, ABCA2, KIF1B, CLTCL1, PLA2G3, BORCS6, CBL, GLB1, AP4E1, FER, DNASE2B, ATP6V0A1, HEXB, CTNS, SORT1, CLN3, PIK3CG, ATP6V1H, CTSA, IL13RA2, LRRK2, AP3S1, MAP6, PIP4K2A, SLC11A2, CTSV, VAMP8, ACP2, AP1G1, CTSL, CTSZ, NR4A3, SYK, MILR1, LAMP2, LAPTM5, GALNS, ATP6AP1, FTL, IL13, TSHZ1, ARSA, HEXA, BLOC1S1, CD84, GGA3, FTH1, SLC11A1, CD300A, RAB7A, DEF8, AP1S3, UNC13D, SNAP23, PIP4K2B, CTSE, IDUA, CPLX2, CTSC, CTSH, CLTA, AP4S1, LAMP3, STXBP1, PLEKHM2, AP1B1, GLA, BORCS5, CLNK, ATP6V0B, HSPA8, BLK, PLA2G15, HYAL1, LAPTM4A, SCARB2, LAT2, SNAPIN, GUSB, S100A13, SPAG9, SUMF1, AGA, NDEL1, AP3D1, ARL8B, CTSS, LGALS9, ASAH1, CTSB, CLU, NEU1, TMEM106B, FES, HPS6, SNX4, SGSH, NAPSA, GAB2, CLTB, MCOLN1, CTSW, AP4B1, SMPD1, ATP6V0C, PPT1, PIP4P1, TSLIG3A, IDS, TCIRG1, GGA2, GATA2, LAMP1, STXBP2, ENTPD4, AP3B2, RAC2, HGS, LGMN, AP3S2, PPT2, VPS4A, ATP10B, KIT, FOXF1, NAGLU, ARSG, FERRY3, GNPTAB, VAMP7, CHGA, BLOC1S2, PDPK1, ABCB9, ACP5, VPS33A, AP1S2, RUBCNL, CTSF, RAB34, GGA1, RAB3A, DNASE2, MAN2B1, MYH9, ARF1, HDAC6, LYN, LAMTOR1, CTSD, CD63, ATP6V0A4, CD164, GNS, SLC17A5, ARSB, NEDD4, NPC1, IL4R, SQSTM1, NAGPA, SPHK2, GBA1, GM2A, AP3M2, SNX16, HGSNAT, MT3, LIPA, PLEKHM1, LAPTM4B, FLCN, CTSK, HMOX1, MRGPRX2, ADGRE2, MANBA, PTGDS, GCC2, CD68, AP3M1, PIK3C3, VPS33B, IGF2R, TFEB, BTK, GNPTG, AP1S1, TPP1, KXD1, AP1M1, MAP1LC3A, PIK3CD, ZFYVE16

Column: 12935_2025_3824_MOESM2_ESM.xlsx-Sheet1-Alkaliptosis; 12935_2025_3824_MOESM2_ESM.xlsx-Sheet2-Alkaliptosis
Genes (7): RELA, CHUK, IKBKG, IKBKB, NFKB1, CA9, NFKBIA

Column: 12935_2025_3824_MOESM2_ESM.xlsx-Sheet1-Zinc-dependent_cell_death; 12935_2025_3824_MOESM2_ESM.xlsx-Sheet2-Zinc-dependent_cell_death
Genes (24): SLC39A1, SLC30A7, SLC30A8, SLC39A13, SLC39A3, SLC39A12, SLC30A3, SLC30A9, SLC30A1, SLC39A14, SLC30A4, SLC30A6, SLC39A8, SLC39A11, SLC30A5, SLC39A10, SLC39A5, SLC39A7, SLC30A2, SLC39A2, SLC39A6, SLC30A10, SLC39A9, SLC39A4

Column: 12935_2025_3824_MOESM2_ESM.xlsx-Sheet2-Disufidptosis
Genes (25): AKIRIN1, WDR44, EPAS1, ZNF484, SLC7A11, SLC3A2, RPN1, GYS1, ZCCHC14, HOXA2, NDUFA11, MSH3, CNOT1, NDUFS2, NCKAP1, NDUFS1, PPM1F, SKA1, NDUFC1, OXSM, RABL3, NUBPL, CCT5, LRPPRC, SCGB3A2
